Paper: PMC12167014
Source: Rummagene, which extracts columns of genes from supplementary tables. Genes are given as human symbols even where the study used another organism, and not in the table's order.

Column: main.nxml-Table_3-Gene
Genes (10): CD80, DDX39B, DNAH5, FGF7, IL10, IL22RA2, IL31RA, KIFC1, NOD1, PTGS2

Column: main.nxml-Table_4-Gene
Genes (14): ACACB, CCL7, CX3CR1, FGFR2, IL13RA1, IL17A, IL4R, IP6K3, KIFC1, NTRK3, PPP1R11, TLR8, TSLP, VEGFA
